Paper: PMC10580074
Source: Rummagene, which extracts columns of genes from supplementary tables. Genes are given as human symbols even where the study used another organism, and not in the table's order.

Column: DataSheet1.docx-2-mRNA
Caption: Click here for additional data file
Genes (19): PTEN, KLF4, ITGA5, CDKN1B, RPL13A, SLURP1, ITGAV, MIF, VEGFA, CERK, YWHAZ, CTNNB1, CHRNA7, MYC, ATF2, ITGA2, EGFR, ITGA3, PDGFRA
